Source: Rummagene, which extracts columns of genes from supplementary tables. Genes are given as human symbols even where the study used another organism, and not in the table's order.

Genes (5): FURIN RUNX1 HPRT1 ACE2 TNFRSF1A
Column: main.nxml--Primer
Caption: Transcription into cDNA and analysis were performed as stated previously. Primers for selected genes (**Table 1**)  Primer Sequences Used in RT-qPCR AnalysisHPRT1RUNX1FURINACE2α-SMATNF-R1TGF-β1FibronectinCollagen

Paper: PMC8059259
